Paper: PMC8562489
Source: Rummagene, which extracts columns of genes from supplementary tables. Genes are given as human symbols even where the study used another organism, and not in the table's order.

Column: msystems.00916-21-sd001.xlsx-Sheet_8-Name
Genes (59): G6PD SLC12A8 ABCF2 HSP90AB1 CDC5L ABCB1 HCCS DLST EIF3A KLC1 CCT6A CNOT6 DBNL XYLT2 ANKRD6 TNKS DDX6 CSTF3 DNMBP OPA1 HSP90AA1 CANX B4GAT1 CHD4 AGXT2 SSRP1 SNRPD2 DNM1L ARFGAP1 MSH6 TUBB ZFPM1 B9D1 WASHC4 CNOT3 ARHGEF10 MT-CO2 YBX1 MNAT1 MED17 EIF2S3 TIMM44 SNRPB2 HUWE1 MT-CO3 NOP56 RSF1 CALR EFTUD2 TMCO1 CDC73 AJUBA RBBP7 TENT2 PXDN IPO5 PMPCA ABCF3 PORCN

Column: msystems.00916-21-sd001.xlsx-Sheet_9-Name_definition
Genes (163): CASP3 IRAK1 AKT1 VPS36 MAP9 CHMP1A SEC61A1 CHMP2A RAB5C CHMP7 DNMBP SEPTIN4 WASHC4 CHMP5 DNASE2 CLTC LMNB1 CTNS AIFM1 RASA1 PPP5C EPS15 TOLLIP EHD1 TUBB CDC42 TGIF1 SEC61B MAPK8 RAP1A AGA LDLRAP1 INHBB NLK ARF1 SH3GLB1 MRC1 MET MAN2B1 CACNA1B CTSD PIK3C3 SPTA1 VPS26A ARFGAP1 PLA2G15 RAB7A AMPH RAB35 WASL CANX MAPKAPK2 RBL1 AP2S1 CD63 PARD3 RAB11A WASHC1 BMP7 RASGRF1 RABEP1 CHRD ACP2 NEO1 STK3 ZFYVE9 JUN CTSB CACNB2 GALNS VPS35 BRAF BMPR2 MAP2K1 IST1 NAGLU SLC17A5 BAMBI SMAD6 ENDOG ANGPT1 SMAD4 GNPTAB CTSO RHOA REL MAX GUSB PPM1B NGFR CACNA2D3 APAF1 CACNA1D TFDP1 XYLT2 AP1G1 FLT1 CTSF GLB1 TSG101 HGS TGFBR1 SMPD1 RAB8A AP1B1 ACVR2B ITGB1 PIKFYVE GBA1 STAMBP ARPC4 MAP2K7 MAP3K13 PRKCI ERN1 FOLR1 CAV1 ARF6 IKBKB RNF41 FUCA1 NPC2 FLNA CACNA1G RAC1 CHMP6 UBE2N UBE2V1 CTSL MYD88 CTSC EP300 AP2M1 IGF2R WWP1 RAPGEF2 NOS1 EGFR VPS4A BIRC5 ATF4 TLR4 CTSK CTSA SRC RGMB NAGA MAP3K7 GRB2 SMAD3 RAB10 SCARB2 CHMP4A KRAS NFKBIA WASHC5 VPS28 CASP7 ARPC3 ARPC2 GAA ENTPD4 LIPA

Column: msystems.00916-21-sd001.xlsx-Sheet_10-name
Genes (143): CACNA1G IST1 PRKCI MAP3K13 RAB10 TSG101 NFKBIA IGF2R CTSL LMNB1 RAB11A TLR4 VPS26A RAB8A RASGRF1 AMPH XYLT2 ARF1 SLC17A5 SMAD3 STK3 CTSF CDC42 NEO1 CACNA2D3 VPS35 NLK PPM1B ARF6 RABEP1 CTSD AP2S1 RNF41 ZFYVE9 ARPC4 CLTC EP300 RAPGEF2 ERN1 RAB35 CASP3 WASHC1 FUCA1 MET WASHC5 AKT1 CTSC GNPTAB REL SH3GLB1 ARFGAP1 STAMBP SEC61A1 BMP7 SPTA1 CACNA1B RASA1 CTNS RGMB BMPR2 SCARB2 NPC2 MAP3K7 MAP2K1 CHMP1A INHBB RAB5C CANX IKBKB GLB1 EGFR FLT1 TOLLIP MAN2B1 VPS4A IRAK1 MAPK8 WASHC4 ITGB1 AGA MAP9 WASL AP1B1 TUBB RAB7A RBL1 NAGLU CD63 RHOA PARD3 BAMBI HGS ENTPD4 CTSK JUN TFDP1 GRB2 CTSO GAA NOS1 GUSB PIKFYVE PPP5C CHMP5 VPS28 PIK3C3 FLNA EHD1 CASP7 AP2M1 KRAS CACNA1D ARPC3 EPS15 CTSB BRAF SEPTIN4 APAF1 MAPKAPK2 SMAD4 CACNB2 WWP1 ACP2 NAGA ANGPT1 DNMBP RAC1 AP1G1 ARPC2 CHMP2A SRC GBA1 CAV1 UBE2N SEC61B TGFBR1 RAP1A MAX CTSA LIPA GALNS UBE2V1 CHMP4A

Column: msystems.00916-21-sd001.xlsx-Sheet_16-name_definition
Genes (225): RASA1 CTSO RGMB RAP1A GNPTAB XPO1 IPO7 VPS25 EP300 HGS TGIF1 AKT1 CACNA1G PGLYRP1 ARF1 MAX TBK1 NAGLU RPS6KA5 CACNB2 LITAF CHMP1A MAP2K7 MAPKAPK2 VPS29 BCL2 NAGA DNMBP ARPC3 SNF8 XYLT2 SEPTIN4 SPTA1 EHD3 ATF4 UBE2V1 INHBB MAP2K3 WASHC4 SCARB1 SLC17A5 ZFYVE9 CYCS RBSN PSAP ARPC2 EGFR CTSA VPS26A RBL1 TTK AGA SMPD1 PITX2 CACNA1D SOD2 TOLLIP MAN2B1 HGSNAT RAB8A DNM1L GM2A CTSF NPC2 STAMBP AP1G1 SH3GLB1 FUCA1 MAP3K7 NOS1 VPS36 SPG21 SRC CHMP2A RABEP1 NEO1 CANX BAMBI CTSC CACNA1B RREB1 PLA2G15 RAB35 GLB1 TBX2 BAK1 KRAS ACVR2B RAB5C FOLR1 UBE2N GBF1 CTSL TFDP1 WASL LMNB1 BMPR2 PPM1B PIK3C3 VPS35 GALNS LDLRAP1 CD36 GRB2 BRAF SEC61B SIAH1 CLTC RASGRF1 TUBB IGF2R EPS15 RASA3 SUMF1 MRC1 STK3 SMAD6 WASHC3 BMP7 LIPA CAPZB PPP5C CDC42 SMAD3 ARF6 STX7 ARHGAP31 CTSB EHD1 STX18 CTSD CYLD CACNA2D3 MYD88 TAB1 DUSP10 MAP2K1 JUN VPS28 RAB11A TRAF3 CAV1 PIKFYVE PTPN11 GUSB NLK SEC61A1 MAP9 KSR2 MET WASHC1 PGAM5 NGFR IKBKB ENDOG NFKBIA WWP1 PROX1 FRK RAPGEF2 CASP7 FLNA GIT2 CHMP6 CHMP7 ACP2 IST1 INS IRAK1 NR2E1 SMAD4 ENTPD4 CTSK PARP1 RHOA ARFGAP1 RAB11B ITGB1 CASP3 CHRD TSG101 GLA RAB10 FLT1 APAF1 CD63 CHMP4A PRKCI MAPK8 GBA1 VPS45 REL TLR4 SMAD7 AP2M1 ACTR2 AIFM1 CHMP5 ARF4 CREB3 VPS4A ARPC4 BIRC5 CTNS GAA DNASE2 ETS1 ERN1 AMPH FGFR1 RAC1 SCARB2 RAB7A AP2S1 CHMP2B RNF41 PDCD6IP ANGPT1 MAP3K13 WASHC5 GNPTG AP1B1 PARD3 TGFBR1 ACTR3
